Paper: PMC6122470
Gene lists read by software from the paper's tables and supplementary files (Rummagene). Names were converted to human gene symbols, whatever the organism studied; row order is not kept.

Column: 13058_2018_Article_1040.nxml--Variable
Caption: variables and their coefficients derived from the elastic net models are listed in Table **2**  Variables and corresponding beta-coefficients of the time-dependent 10-year, early and late signaturesALDH1A1ANP32ECRABP2CXCL12CXCR4EGFRELF5FGF2IGF1IGJIL6STLINC00341LRRC48MMP9MPZL1NUSAP1PBX1PDZK1PGRPRC1RGL1RRM2SFRP1STC2TNFZEB2CTS
Genes (27): ALDH1A1, ANP32E, CRABP2, CXCL12, CXCR4, DRC3, EGFR, ELF5, FGF2, IGF1, IL6ST, JCHAIN, MMP9, MPZL1, NUSAP1, PBX1, PDZK1, PGR, PRC1, RGL1, RRM2, SFRP1, STC2, SYNE3, TNF, TTR, ZEB2

Column: 13058_2018_1040_MOESM2_ESM.xlsx-Table_S1-Entrez_symbol
Caption: Our initial analysis drew from four published breast cancer cohorts (GSE653**2**)  Table S1. List of 585 candidate genes. Table S2. List and identifiers for the 747-patient microarray expression data cohort. Table S3. List of 454 Affymetrix probes studied. Table S4. List of 212 genes significantly prognostic (p < 0.01) in any of the three time periods in the microarray data. Table S5. List of 88 genes by multivariable selections in any of the three time periods in the microarray data. Nodal status was used as a covariate in the regressions. Table S6. List of 17 genes manually removed from the multivariable list. Table S7. List of 29 genes added to the candidate list. Table S8. Details of the 100-probe NanoString code set used in TransATAC. Table S9. HRs, CIs and p values for the 92 genes assessed in TransATAC in univariate analyses. (XLSX 130 kb)
Genes (574): ABAT, ABCC3, ABCF2, ABHD14A, ABTB2, ACAN, ACAP1, ACMSD, ACP6, ACTR3B, ADA, ADAM12, ADAM8, ADAMTS1, AIM2, AKR1B1, ALDH1A1, ALDH3A1, ANGPT1, ANGPT2, ANGPTL1, ANGPTL2, ANGPTL4, ANKDD1A, ANKRD46, ANLN, ANP32E, ANTXR2, ANXA1, APBB1IP, APH1B, APOE, ARHGAP15, ARHGAP25, ARHGAP9, ARNT2, ASMTL, ASPM, ATAD2, ATP5IF1, ATP6V1B2, AURKA, AZGP1, B9D1, BAG1, BASP1, BCL2, BCL3, BICD2, BIN2, BIRC5, BLVRA, BMP1, BTD, BUB1B, C1S, CADM1, CAP1, CARD11, CARD9, CASP1, CCDC3, CCL21, CCL26, CCL5, CCN2, CCNA2, CCNB1, CCNB2, CCND2, CCNE1, CCR2, CCR7, CD163, CD2, CD24, CD247, CD28, CD4, CD44, CD48, CD68, CD79A, CD83, CD84, CD86, CDC20, CDC25C, CDC6, CDCA3, CDCA5, CDH1, CDH3, CDK1, CDK2, CDK6, CENPA, CENPE, CENPF, CEP55, CIITA, CIT, CMKLR1, CNOT2, COL3A1, COL5A2, COL6A1, COX6C, CPNE1, CSF2RA, CST7, CTC1, CTLA4, CTNNB1, CTSA, CTSC, CTSS, CTSV, CXCL1, CXCL12, CXCL2, CXCL8, CXCL9, CXCR4, CXXC5, CYB5D1, CYBB, DBN1, DDR2, DHCR7, DLGAP5, DNAAF11, DNASE1L1, DPCD, DPT, DRC12, DRC3, DSC2, DTL, DTX2, E2F2, EFEMP1, EGFR, ELF5, EMP1, ENC1, ENTPD2, EPB41L2, EPHB4, EPHX1, EPPK1, EPYC, ERBB2, ERBB3, EREG, ESR1, EVPL, EXO1, FABP7, FAM171A1, FANCI, FAP, FASLG, FCER1G, FCGR2B, FERMT1, FEZ1, FGD3, FGF2, FGFR4, FGL2, FKBP14, FLT4, FMNL1, FMO5, FOLR2, FOXA1, FOXC1, FOXC2, FOXM1, FOXO1, FPR3, FSCN1, FYB1, GFPT2, GH1, GIMAP4, GLB1, GLIPR2, GMFG, GMIP, GNB1L, GPHRA, GPR153, GPR160, GPR171, GRB7, GREM1, GSC, GSN, GSTM1, GSTO2, GUCY1A1, GYPC, GZMA, HACD3, HAVCR2, HCLS1, HGF, HLA-C, HLA-DPA1, HLA-F, HMGB2, HMMR, HORMAD1, HOXB13, HPSE, HSPA4L, ICOS, ID1, IFI16, IFI44L, IFNAR2, IFNGR1, IGF1, IGF2, IGL, IGSF6, IKBKG, IL11, IL13RA2, IL17RB, IL1A, IL21R, IL2RA, IL2RB, IL2RG, IL32, IL4R, IL6, IL6ST, INPP5D, IQGAP3, IRF1, IRF4, IRF8, ISG20, ISLR, ITGA1, ITGA10, ITGA11, ITGA2, ITGA2B, ITGA3, ITGA4, ITGA5, ITGA6, ITGA7, ITGA8, ITGA9, ITGAD, ITGAE, ITGAL, ITGAM, ITGAV, ITGAX, ITGB1, ITGB2, ITGB3, ITGB4, ITGB5, ITGB6, ITGB7, ITGB8, ITM2C, JCHAIN, JPH2, KCNH1, KCTD3, KIF11, KIF20A, KIF23, KIF2C, KLF8, KLRC1, KRT14, KRT17, KRT18, KRT19, KRT5, KRT8, KRT86, KYNU, LAG3, LAIR1, LAIR2, LAPTM5, LAT, LAX1, LCP2, LGALS9, LILRB1, LILRB3, LIX1L, LTB, LTBP1, LY6E, LYVE1, MAN1A1, MAP7, MAPT, MATN2, MBNL2, MBP, MCTP1, MDM2, MEF2A, MELK, MET, MFAP2, MFGE8, MGP, MIA, MKI67, MLPH, MMP1, MMP10, MMP11, MMP12, MMP13, MMP14, MMP15, MMP16, MMP17, MMP19, MMP2, MMP20, MMP21, MMP23B, MMP24, MMP25, MMP26, MMP27, MMP28, MMP3, MMP7, MMP8, MMP9, MOCOS, MPZL1, MRTFA, MS4A4A, MSC, MSL3, MT-CO2, MTA3, MXRA8, MYBL2, MYC, MYCBP2, MYH10, MYO1B, NAF1, NAT1, NBL1, NCAPG, NCF2, NDC80, NEDD9, NEK2, NHP2, NID1, NME1, NME2, NME3, NME4, NME5, NME6, NME7, NME8, NME9, NOL8, NR2F1, NRP2, NTN3, NUF2, NUSAP1, OCLN, OFD1, OLFML2A, OLFML2B, ORC6, OSMR, P2RX5, P2RY6, P2RY8, PARVA, PBK, PBX4, PCCB, PCLAF, PCM1, PCSK5, PDGFA, PDGFB, PDGFC, PDGFD, PDGFRB, PDLIM3, PDLIM7, PDPN, PDZK1, PECAM1, PGR, PHGDH, PHYHD1, PIGV, PIM1, PIM2, PITPNM1, PKIB, PKP4, PLAAT4, PLAC8, PLAU, PLCH1, PLD1, PLEKHF1, PLEKHO2, PLTP, POU2AF1, POU2F2, POU5F1, PPARGC1B, PPP1R15A, PRC1, PRICKLE1, PROX1, PSMB8, PSME1, PTGS2, PTTG1, RACGAP1, RAD51AP1, RASSF2, RBBP8, RGL1, RGS19, RMND1, ROBO1, RPL18, RPP25, RPS27A, RPS6KA4, RRM2, RSPH1, RTL8A, RTN1, RUVBL1, S100A4, SACK1D, SAMSN1, SCUBE2, SDS, SELENOI, SERPINA11, SERPINA3, SERPINE2, SERPING1, SFRP1, SFXN2, SGK1, SH3KBP1, SIRPA, SIRPG, SIX1, SIX5, SKA1, SLAMF8, SLC1A2, SLC39A6, SLC49A3, SLC4A7, SLC9A6, SLC9A9, SNAI1, SNAI2, SNAI3, SNRPN, SOBP, SOX4, SP140, SP2, SPA17, SPARC, SPOCK2, STAB1, STAT1, STC2, STMN1, STOM, SYNE3, TAGLN, TARP, TBC1D10C, TCF3, TCF4, TCF7L2, TFCP2L1, TFEC, TFPI, TGFB1, TGFB2, THOC7, THY1, TIMP1, TIMP2, TIMP3, TIMP4, TMEM119, TMEM45B, TNC, TNF, TNFRSF11A, TNFRSF12A, TNFRSF17, TNFSF13B, TNK1, TOP2A, TP53INP1, TP63, TPST2, TRAF3, TRAM2, TRIM33, TRIM8, TRIP13, TSEN2, TSPAN8, TTC39C, TTK, TUBA3C, TUBA3E, TUT4, TWIST1, TXNDC5, TYMS, TYROBP, UBE2C, UBE2T, UBL5, UGP2, UGT8, UHRF1, ULK1, VCAM1, VCAN, VDR, VEGFC, VEGFD, VIM, VWA2, XCL2, ZAP70, ZBED2, ZC2HC1A, ZDHHC2, ZEB1, ZEB2, ZG16B, ZMYND10, ZNF462, ZNF518A, ZWINT

Column: 13058_2018_1040_MOESM2_ESM.xlsx-Table_S3-Gene_symbol
Genes (453): ABAT, ABCC3, ABHD14A, ABTB2, ACAN, ACAP1, ACP6, ACTR3B, ADA, ADAM12, ADAMTS1, ADIRF, AIM2, AKR1B1, ALDH1A1, ANGPT1, ANGPT2, ANGPTL2, ANGPTL4, ANKRD46, ANP32E, ANXA1, APBB1IP, APH1B, APOE, ARHGAP15, ARHGAP25, ARNT2, ASMTL, ASPM, ATAD2, ATP5IF1, ATP6V1B2, AURKA, AZGP1, B9D1, BAG1, BASP1, BCL2, BCL3, BICD2, BIN2, BIRC5, BMP1, BTD, BUB1B, C1S, CADM1, CAP1, CARD9, CASP1, CCL21, CCL5, CCN2, CCNA2, CCNB1, CCNB2, CCND2, CCNE1, CCR2, CCR7, CD2, CD24, CD247, CD27, CD48, CD68, CD79A, CD83, CD84, CD86, CDC20, CDC25C, CDC6, CDCA3, CDH1, CDH3, CDK1, CDK6, CENPA, CENPE, CENPF, CEP55, CIITA, CIT, CMKLR1, CNOT2, COL3A1, COL5A2, COL6A1, COX6C, CPNE1, CSF2RA, CST7, CTC1, CTLA4, CTNNB1, CTSA, CTSC, CTSS, CTSV, CXCL1, CXCL12, CXCL2, CXCL9, CXCR4, DBN1, DCPH1, DDR2, DHCR7, DLGAP5, DNAAF11, DNASE1L1, DPT, DRC3, DSC2, DTL, DTX2, EFEMP1, EGFR, ELF5, EMP1, ENC1, EPB41L2, EPHB4, EPHX1, EPPK1, EPYC, ERBB2, ERBB3, ESR1, EVPL, EXO1, FAM171A1, FANCI, FAP, FASLG, FCER1G, FCGR2B, FERMT1, FEZ1, FGF2, FGFR4, FGL2, FKBP14, FLT4, FMNL1, FMO5, FOLR2, FOXA1, FOXC1, FOXM1, FOXO1, FPR3, FSCN1, FYB1, GFPT2, GIMAP4, GLB1, GMFG, GMIP, GNB1L, GPR153, GPR171, GRB7, GREM1, GSN, GSTM1, GUCY1A1, GYPC, GZMA, HACD3, HCLS1, HLA-C, HLA-DPA1, HLA-DRA, HLA-F, HMGB2, HMMR, HPSE, HSPA4L, ICOS, ID1, IFI16, IFI44L, IFNAR2, IFNGR1, IGF1, IGSF6, IKBKG, IL11, IL17RB, IL1A, IL2RB, IL2RG, IL32, IL4R, IL6, IL6ST, IRF1, IRF8, ISG20, ISLR, ITGA1, ITGA10, ITGA2, ITGA3, ITGA4, ITGA5, ITGA6, ITGA7, ITGA8, ITGA9, ITGAE, ITGAL, ITGAM, ITGAV, ITGAX, ITGB2, ITGB3, ITGB4, ITGB5, ITGB6, ITGB7, ITGB8, ITM2C, JCHAIN, KCTD3, KIF11, KIF20A, KIF23, KIF2C, KRT14, KRT17, KRT18, KRT19, KRT5, KRT8, LAG3, LAIR1, LAIR2, LAPTM5, LAX1, LCP2, LGALS9, LILRB1, LILRB3, LTB, LTBP1, LY6E, MAN1A1, MAP7, MAPT, MATN2, MBNL2, MBP, MCTP1, MEF2A, MELK, MET, MFAP2, MFGE8, MGP, MIA, MKI67, MLPH, MMP1, MMP10, MMP11, MMP12, MMP13, MMP14, MMP15, MMP17, MMP19, MMP2, MMP24, MMP25, MMP26, MMP27, MMP3, MMP7, MMP8, MMP9, MOCOS, MPZL1, MS4A4A, MSC, MSL3, MXRA8, MYBL2, MYC, MYCBP2, MYH10, NAT1, NBL1, NCAPG, NCF2, NDC80, NEDD9, NEK2, NHP2, NID1, NME1, NME3, NME4, NME5, NME6, NME7, NME8, NOL8, NR2F1, NUSAP1, OFD1, OLFML2A, OLFML2B, ORC6, OSMR, P2RX5, P2RY6, PARVA, PBK, PCCB, PCLAF, PCSK5, PDGFA, PDGFC, PDGFD, PDGFRB, PDLIM3, PDLIM7, PDPN, PDZK1, PECAM1, PGR, PHGDH, PIGV, PIM1, PIM2, PITPNM1, PKP4, PLAAT4, PLAC8, PLAU, PLEKHF1, PLEKHO2, PLTP, POU2AF1, PPP1R15A, PRC1, PROX1, PSMB8, PSME1, PTGS2, PTTG1, RACGAP1, RAD51AP1, RASSF2, RBBP8, RGL1, RGS19, RMND1, ROBO1, RPL18, RPP25, RPS27A, RPS6KA4, RRM2, RTL8A, RTN1, RUVBL1, S100A4, SAMSN1, SCUBE2, SDS, SERPINA3, SERPINE2, SERPING1, SFRP1, SGK1, SIRPA, SIRPG, SIX1, SKA1, SLAMF8, SLC1A2, SLC39A6, SLC49A3, SLC9A6, SNAI1, SNAI2, SOBP, SOX4, SP140, SPA17, SPARC, SPOCK2, STAB1, STAT1, STC2, STMN1, SYNE3, TAGLN, TARP, TCF4, TCF7L2, TFCP2L1, TFEC, TFPI, TGFB2, THOC7, THY1, TIMP1, TIMP2, TIMP3, TIMP4, TNC, TNF, TNFRSF11A, TNFRSF12A, TNK1, TOP2A, TP63, TPST2, TRAF3, TRAM2, TRIM33, TRIM8, TRIP13, TSEN2, TSPAN8, TTK, TUBA3C, TWIST1, TYROBP, UBE2C, UBL5, UGP2, ULK1, VCAM1, VCAN, VDR, VEGFC, VEGFD, VIM, ZAP70, ZBED2, ZC2HC1A, ZEB1, ZEB2, ZMYND10, ZNF518A, ZWINT

Column: 13058_2018_1040_MOESM2_ESM.xlsx-Table_S4-Gene_symbol
Genes (212): ABAT, ABTB2, ACAN, ADIRF, ALDH1A1, ANP32E, ANXA1, APH1B, ARHGAP15, ASMTL, ASPM, ATP5IF1, AURKA, AZGP1, BASP1, BIN2, BIRC5, BTD, BUB1B, C1S, CADM1, CAP1, CASP1, CCL21, CCNA2, CCNB1, CCNB2, CCNE1, CD79A, CD84, CDC20, CDC6, CDCA3, CDH1, CDK1, CENPA, CENPE, CENPF, CEP55, CIT, COL3A1, COL5A2, CSF2RA, CTLA4, CTNNB1, CTSA, CTSS, CTSV, CXCL12, CXCL2, CXCR4, DBN1, DCPH1, DDR2, DHCR7, DLGAP5, DNAAF11, DNASE1L1, DPT, DRC3, DTL, DTX2, EGFR, ELF5, EMP1, EPB41L2, ERBB2, FAM171A1, FANCI, FGF2, FGFR4, FGL2, FMO5, FOXA1, FOXM1, GFPT2, GIMAP4, GMFG, GNB1L, GSTM1, GZMA, HCLS1, HLA-DPA1, HLA-DRA, HMGB2, HMMR, ICOS, ID1, IFNGR1, IGF1, IL11, IL17RB, IL4R, IL6ST, IRF8, ISLR, ITGA3, ITGA4, ITGAL, ITGAM, ITGAV, ITGB6, ITM2C, JCHAIN, KCTD3, KIF11, KIF20A, KIF2C, KRT14, KRT17, KRT5, MAPT, MATN2, MCTP1, MELK, MGP, MIA, MKI67, MMP1, MMP10, MMP9, MPZL1, MSC, MYBL2, MYCBP2, NAT1, NCAPG, NEDD9, NEK2, NME1, NME5, NME7, NME8, NOL8, NR2F1, NUSAP1, OLFML2B, ORC6, OSMR, P2RX5, PARVA, PBK, PCLAF, PCSK5, PDGFC, PDGFD, PDPN, PDZK1, PECAM1, PGR, PIGV, PKP4, PLAAT4, POU2AF1, PPP1R15A, PRC1, PSME1, PTGS2, PTTG1, RACGAP1, RAD51AP1, RASSF2, RBBP8, RGL1, RMND1, RPP25, RPS27A, RRM2, RTN1, SAMSN1, SCUBE2, SERPINA3, SERPING1, SFRP1, SKA1, SLAMF8, SLC39A6, SLC49A3, SNAI2, SOBP, SPA17, SPARC, SPOCK2, STC2, SYNE3, TCF4, TCF7L2, TFCP2L1, TGFB2, THOC7, TIMP1, TIMP4, TNF, TNK1, TOP2A, TP63, TPST2, TRAF3, TRIM8, TRIP13, TTK, UBE2C, UGP2, VCAN, VIM, ZAP70, ZBED2, ZC2HC1A, ZEB1, ZEB2, ZMYND10, ZWINT

Column: 13058_2018_1040_MOESM2_ESM.xlsx-Table_S5-Gene_symbol
Genes (88): ABAT, ANP32E, ANXA1, ARHGAP15, AZGP1, BIRC5, CADM1, CASP1, CCNA2, CDC20, CDCA3, CDH1, CENPA, CENPF, CEP55, CTNNB1, CTSV, CXCL12, CXCR4, DDR2, DNAAF11, DRC3, DTX2, EGFR, ELF5, EMP1, EPB41L2, FGF2, FGFR4, GNB1L, GZMA, HLA-DPA1, ICOS, IGF1, IL11, IL4R, IRF8, ISLR, ITGA3, ITGAV, ITM2C, JCHAIN, KCTD3, KIF2C, KRT14, KRT5, MCTP1, MELK, MGP, MKI67, MMP9, MSC, NAT1, NCAPG, NEDD9, NME7, NME8, NOL8, NR2F1, NUSAP1, PARVA, PCSK5, PDGFC, PIGV, PLAAT4, PRC1, PTTG1, RBBP8, RGL1, RRM2, SERPING1, SFRP1, SLAMF8, SOBP, STC2, SYNE3, TCF4, TCF7L2, TFCP2L1, TGFB2, TIMP4, TNF, TNK1, TOP2A, TRIP13, UBE2C, UGP2, ZEB2

Column: 13058_2018_1040_MOESM2_ESM.xlsx-Table_S6-Gene_symbol
Genes (17): CASP1, CDCA3, CDH1, CTNNB1, DTX2, EMP1, GNB1L, ITGA3, ITGAV, KCTD3, KRT14, NAT1, NCAPG, NEDD9, TFCP2L1, TGFB2, UGP2

Column: 13058_2018_1040_MOESM2_ESM.xlsx-Table_S7-Gene_symbol
Genes (29): ACKR3, ACTB, ALDH1A1, BTD, CCNB2, CD79B, CRABP2, ESR1, FOXA1, GPRC5B, HSD17B7, IL17RB, IL6ST, KIF20A, MPZL1, MRPL19, MYCBP2, PBX1, PDGFRB, PDZK1, PGR, PSMC4, RPLP0, SF3A1, SLC16A1, TBP, TFRC, ZAP70, ZNF423

Column: 13058_2018_1040_MOESM2_ESM.xlsx-Table_S8-Customer_Identifier; 13058_2018_1040_MOESM2_ESM.xlsx-Table_S8-Gene
Genes (100): ABAT, ACKR3, ACTB, ALDH1A1, ANP32E, ANXA1, ARHGAP15, AZGP1, BIRC5, BTD, CADM1, CCNA2, CCNB2, CD79B, CDC20, CENPA, CENPF, CEP55, CRABP2, CTSV, CXCL12, CXCR4, DDR2, DNAAF11, DRC3, EGFR, ELF5, EPB41L2, ESR1, FGF2, FGFR4, FOXA1, GPRC5B, GZMA, HLA-DPA1, HSD17B7, ICOS, IGF1, IL11, IL17RB, IL4R, IL6ST, IRF8, ISLR, ITM2C, JCHAIN, KIF20A, KIF2C, KRT5, MCTP1, MELK, MGP, MKI67, MMP9, MPZL1, MRPL19, MSC, MYCBP2, NME7, NME8, NOL8, NR2F1, NUSAP1, PARVA, PBX1, PCSK5, PDGFC, PDGFRB, PDZK1, PGR, PIGV, PLAAT4, PRC1, PSMC4, PTTG1, RBBP8, RGL1, RPLP0, RRM2, SERPING1, SF3A1, SFRP1, SLAMF8, SLC16A1, SOBP, STC2, SYNE3, TBP, TCF4, TCF7L2, TFRC, TIMP4, TNF, TNK1, TOP2A, TRIP13, UBE2C, ZAP70, ZEB2, ZNF423

Column: 13058_2018_1040_MOESM2_ESM.xlsx-Table_S9-Gene_symbol
Genes (92): ABAT, ACKR3, ALDH1A1, ANP32E, ANXA1, ARHGAP15, AZGP1, BIRC5, BTD, CADM1, CCNA2, CCNB2, CD79B, CDC20, CENPA, CENPF, CEP55, CRABP2, CTSV, CXCL12, CXCR4, DDR2, DNAAF11, DRC3, EGFR, ELF5, EPB41L2, ESR1, FGF2, FGFR4, FOXA1, GPRC5B, GZMA, HLA-DPA1, HSD17B7, ICOS, IGF1, IL11, IL17RB, IL4R, IL6ST, IRF8, ISLR, ITM2C, JCHAIN, KIF2C, KRT5, MCTP1, MELK, MGP, MKI67, MMP9, MPZL1, MSC, MYCBP2, NME7, NME8, NOL8, NR2F1, NUSAP1, PARVA, PBX1, PCSK5, PDGFC, PDGFRB, PDZK1, PGR, PIGV, PLAAT4, PRC1, PTTG1, RBBP8, RGL1, RRM2, SERPING1, SFRP1, SLAMF8, SLC16A1, SOBP, STC2, SYNE3, TCF4, TCF7L2, TIMP4, TNF, TNK1, TOP2A, TRIP13, UBE2C, ZAP70, ZEB2, ZNF423
